Gene lists read by software from the paper's tables and supplementary files (Rummagene). Names were converted to human gene symbols, whatever the organism studied; row order is not kept.

Genes (9): GAPDH, KDM4A, LDHA, LDHB, PFKL, PFKP, PKM, SLC2A1, SLC2A4
Column: 12885_2017_Article_3473.nxml--Abbreviation
Caption: GAPDH was used as an internal control. The primer sequences are listed in Table **1**  The primer sequences of glycolytic enzymeJMJD2AGLUT-1GLUT-4HK-IIG6PIPFK-MPFK-LPFK-PAldoBPGK-1PGAM-1EnolasePKM1PKM2LDHBLDHAGAPDH

Paper: PMC5504777
